Paper: PMC9137696
Gene lists read by software from the paper's tables and supplementary files (Rummagene). Names were converted to human gene symbols, whatever the organism studied; row order is not kept.

Column: antioxidants-11-00872.nxml--Item
Caption: levels of ER stress-, pyroptosis-, and apoptosis-related genes in ileal tissues are shown in **Table 7**  Impact of tryptophan on the ileal endoplasmic reticulum stress, pyroptosis-, and apoptosis-related gene expressions after 4 h LPS challenge in pigletsLPSGRP78CHOPATF6ERO1αERO1βCaspase-3BaxBCL2ASCGSDMDNLRP3Caspase-1
Genes (7): ATF6, BCL2, DDIT3, GSDMD, HSPA5, IRF6, NLRP3
